Paper: PMC9858321
Source: Rummagene, which extracts columns of genes from supplementary tables. Genes are given as human symbols even where the study used another organism, and not in the table's order.

Column: gels-09-00027.nxml--Formulation
Caption: prepared using the ionic gelation method, and the formulation parameters have been tabulated in **Table 1**  Formulation parameters for CSNPsF1F2F3F4F5F6F7
Genes (5): F5 ATP5PF F2 F7 F3
